Source: Rummagene, which extracts columns of genes from supplementary tables. Genes are given as human symbols even where the study used another organism, and not in the table's order.

Genes (7): CAV1 CFTR NRG1 PRSS1 SLC26A9 SLC5A8 TCF7L2
Column: 41436_2020_Article_1073.nxml--Gene_annotation
Caption: Table **2**  Effect sizes (hazard ratios) and the 95% confidence intervals fitted using a multivariate Cox proportional hazard (PH) model in the CGSCFTR–SLC5A8CAV1PRSS1SLC26A9NRG1TCF7L2

Paper: PMC8105168
